Source: Rummagene, which extracts columns of genes from supplementary tables. Genes are given as human symbols even where the study used another organism, and not in the table's order.

Genes (67): SLC2A3 HLA-DPB1 ALDH7A1 SERPINA3 FLOT2 TPM2 C3 HLA-DQB1 PIK3CG TUBA1A DYNLL1 S100A8 SLC1A5 MFN2 HBB RAB25 RRAGD PSMC1 CST3 NAMPT GLS CAPN1 PINK1 S100A9 PPP2CA FBLN5 MAT2A TUBA4A TREM2 PPT1 BIRC3 LDHA HLA-DQA1 HSPA8 RARA SQSTM1 SERPINB5 UBB SPARC GDF15 SSR4 TNFRSF1A KLF4 VIM MT2A DDIT4 PON2 SCD DYNC1I1 ZFP36 LGALS1 NDRG1 IGFBP2 RAB38 NFKBIA H1-2 TRIB3 DEPP1 RPL15 CLDN1 NOP53 ESYT1 MYH10 RPS5 HLA-DPA1 TNFRSF21 EIF4G3
Column: 12920_2023_1722_MOESM4_ESM.xlsx-Annotation-The_Metascape_annotation_result_of_67_DEARGs
Caption: GO and KEGG enrichment analysis were further performed on these 67 DEARGs (Additional file **4**)  Additional file 4

Paper: PMC10648356
